Gene lists read by software from the paper's tables and supplementary files (Rummagene). Names were converted to human gene symbols, whatever the organism studied; row order is not kept.

Genes (40): HAVCR2, HGF, CD28, IL7, IL6, BDNF, IL21, BTLA, IL31, IL17A, EGF, IL5, IL4, CXCL8, CSF2, CCL2, KITLG, IL15, IDO1, TNFRSF14, IL22, IL2, CD27, CCL5, IL9, PDCD1LG2, LIF, CD80, IL1B, CTLA4, IL10, VEGFA, CD274, TNFRSF18, FGF2, VEGFD, IL13, IL27, IL18, LAG3
Column: sj-docx-6-tam-10.1177_17588359251407052.docx-1-Unnamed_0

Paper: PMC12743843
